Paper: PMC4581713
Gene lists read by software from the paper's tables and supplementary files (Rummagene). Names were converted to human gene symbols, whatever the organism studied; row order is not kept.

Column: pone.0136650.s003.docx-0-Genes_in_or_near_region
Caption: that there is no interaction between SNPs, mammographic density and other established risk factors. **S1 Table**  List of 75 SNPs used for simulation in this study.(DOCX)  Click here for additional data file
Genes (55): CCDC88C, BRCA2, ELL, FOXQ1, TNP1, SLC4A7, ATF7IP, MRPS30, TERT, TGFBR2, KCNN4, DNAJC1, AQP4, INHBB, EMID1, DLX2, PTHLH, LSP1, STXBP4, TET2, CCDC170, HNF4G, ANKRD16, BARX2, CHEK2, MYC, MRTFA, MDM4, RAB3C, TCF7L2, EBF1, MLLT10, TENT5A, TOX3, NTN4, AP4B1, ZNF365, CDYL2, CDCA7, KLF4, FGFR2, LGR6, ANKLE1, ADAM29, PDE4D, PEX14, PAX9, RANBP9, ZMIZ1, MAP3K1, CHST9, NRIP1, RAD51B, MED13L, ESR1
